Paper: PMC10353943
Gene lists read by software from the paper's tables and supplementary files (Rummagene). Names were converted to human gene symbols, whatever the organism studied; row order is not kept.

Column: 43587_2023_436_MOESM11_ESM.xlsx-DESeq2_MitoCarta_Genes-ENSGENE
Genes (1066): AADAT, AARS2, AASS, ABAT, ABCA9, ABCB10, ABCB6, ABCB7, ABCB8, ABCD1, ABCD2, ABCD3, ABHD10, ABHD11, ACAA1, ACAA2, ACACA, ACACB, ACAD10, ACAD11, ACAD8, ACAD9, ACADL, ACADM, ACADS, ACADSB, ACADVL, ACAT1, ACCS, ACLY, ACO2, ACOD1, ACOT11, ACOT13, ACOT2, ACOT7, ACOT9, ACP6, ACSF2, ACSF3, ACSL1, ACSL6, ACSM1, ACSM2A, ACSM2B, ACSM3, ACSM4, ACSM5, ACSS1, ACSS3, ADCK1, ADCK2, ADCK5, ADCY10, ADHFE1, AFG3L2, AGK, AGMAT, AGPAT4, AGPAT5, AGXT, AGXT2, AHCYL1, AIFM1, AIFM2, AIFM3, AK2, AK3, AK4, AKAP1, AKAP10, AKR1B10, AKR7A2, ALAS1, ALAS2, ALDH18A1, ALDH1B1, ALDH1L1, ALDH1L2, ALDH2, ALDH3A2, ALDH4A1, ALDH5A1, ALDH6A1, ALDH7A1, ALDH9A1, ALKBH1, ALKBH7, AMACR, AMT, ANGEL2, APEX1, APOO, APOOL, ARF5, ARG2, ARL2, ARMC10, ARMCX1, ARMCX2, ARMCX3, ARMCX6, ASPNAT, ATAD1, ATAD3A, ATAD3B, ATP23, ATPAF1, ATPAF2, AUH, AURKAIP1, BAD, BAK1, BAX, BBC3, BCAT2, BCKDHA, BCKDHB, BCKDK, BCL2, BCL2A1, BCL2L1, BCL2L10, BCL2L11, BCL2L13, BCL2L2, BCO2, BCS1L, BDH1, BID, BIK, BLOC1S1, BNIP3, BNIP3L, BOK, BOLA1, BOLA3, BPHL, C15orf61, C1QBP, C2orf69, C5orf63, C6orf136, C8orf82, CA5A, CA5B, CARS2, CASP3, CASP8, CASP9, CAT, CBR3, CBR4, CCDC127, CCDC51, CCDC90B, CDK5RAP1, CEP89, CHCHD1, CHCHD10, CHCHD2, CHCHD3, CHCHD4, CHCHD5, CHCHD6, CHCHD7, CHDH, CHPT1, CISD1, CISD3, CKMT1A, CKMT1B, CKMT2, CLPB, CLPP, CLPX, CLYBL, CMC1, CMC2, CMPK2, COA1, COA3, COA4, COA5, COA6, COA7, COASY, COMT, COMTD1, COQ10A, COQ10B, COQ2, COQ3, COQ4, COQ5, COQ6, COQ7, COQ8A, COQ8B, COQ9, COX10, COX11, COX14, COX15, COX16, COX17, COX18, COX19, COX20, COX4I1, COX4I2, COX5A, COX5B, COX6A1, COX6A2, COX6B1, COX6B2, COX6C, COX7A1, COX7A2, COX7A2L, COX7B, COX7B2, COX7C, COX8A, COX8C, COXFA4, COXFA4L3, CPOX, CPS1, CPT1A, CPT1B, CPT1C, CPT2, CRAT, CRLS1, CROT, CRY1, CRYZ, CS, CYB5B, CYB5R3, CYC1, CYCS, CYP11A1, CYP11B1, CYP11B2, CYP24A1, CYP27A1, CYP27B1, D2HGDH, DAP3, DARS2, DBI, DBT, DCAKD, DCXR, DDX28, DECR1, DGUOK, DHODH, DHRS1, DHRS2, DHRS4, DHRS7B, DHTKD1, DHX30, DIABLO, DLAT, DLD, DLST, DMGDH, DMPK, DNA2, DNAJA3, DNAJC11, DNAJC15, DNAJC19, DNAJC28, DNAJC30, DNAJC4, DNLZ, DNM1L, DTYMK, DUS2, DUT, EARS2, ECH1, ECHDC1, ECHDC2, ECHDC3, ECHS1, ECI1, ECI2, ECSIT, EFHD1, EHHADH, ELAC2, ENDOG, EPHX2, ERAL1, ETFA, ETFB, ETFBKMT, ETFDH, ETFRF1, ETHE1, EXD2, EXOG, FABP1, FAHD1, FAHD2A, FAM162A, FAM185A, FARS2, FASN, FASTK, FASTKD1, FASTKD2, FASTKD3, FASTKD4, FASTKD5, FBXL4, FDPS, FDX1, FDX2, FDXR, FECH, FH, FHIT, FIS1, FKBP10, FKBP8, FLAD1, FMC1, FOXRED1, FPGS, FTH1, FTMT, FUNDC1, FUNDC2, FXN, GADD45GIP1, GATB, GATC, GATM, GCAT, GCDH, GCSH, GDAP1, GFER, GFM1, GFM2, GHITM, GLDC, GLOD4, GLRX2, GLRX5, GLS, GLS2, GLUD1, GLUD2, GLYAT, GLYCTK, GOLPH3, GOT2, GPAM, GPAT2, GPD2, GPT2, GPX4, GRHPR, GRPEL1, GRPEL2, GRSF1, GSR, GSTK1, GSTZ1, GTPBP10, GTPBP3, GTPBP6, GUF1, GUK1, HADH, HADHA, HADHB, HAGH, HAO2, HARS2, HCCS, HDHD3, HDHD5, HEBP1, HEMK1, HIBADH, HIBCH, HIGD1A, HIGD2A, HINT1, HINT2, HINT3, HMGCL, HMGCS2, HOGA1, HPDL, HSCB, HSD17B10, HSD17B4, HSD17B8, HSDL1, HSDL2, HSPA9, HSPD1, HSPE1, HTATIP2, HTRA2, IARS2, IBA57, IDE, IDH2, IDH3A, IDH3B, IDH3G, IDI1, IFI27, IMMP1L, IMMP2L, IMMT, ISCA1, ISCA2, ISCU, ISOC2, IVD, KGD4, KMO, KYAT3, L2HGDH, LACTB, LACTB2, LAP3, LARS2, LDHAL6B, LDHB, LDHD, LETM1, LETM2, LETMD1, LIAS, LIG3, LIPT1, LIPT2, LONP1, LRPPRC, LYPLA1, LYPLAL1, LYRM1, LYRM2, LYRM4, LYRM7, LYRM9, MACROD1, MAIP1, MALSU1, MAOA, MAOB, MARS2, MAVS, MCAT, MCCC1, MCCC2, MCCD1, MCEE, MCL1, MCRIP2, MCU, MCUB, MCUR1, MDH2, ME2, ME3, MECR, METAP1D, METTL15, METTL17, METTL4, METTL5, METTL8, MFF, MFN1, MFN2, MGARP, MGME1, MGST1, MGST3, MICU1, MICU2, MICU3, MIEF1, MIEF2, MIGA1, MIGA2, MIMS1, MIMS2, MIPEP, MISO1, MIX23, MLYCD, MMAA, MMAB, MMADHC, MOCS1, MPC1, MPC1L, MPC2, MPST, MPV17, MPV17L, MPV17L2, MRM1, MRM2, MRM3, MRPL1, MRPL10, MRPL11, MRPL12, MRPL13, MRPL14, MRPL15, MRPL16, MRPL17, MRPL18, MRPL19, MRPL2, MRPL20, MRPL21, MRPL22, MRPL23, MRPL24, MRPL27, MRPL28, MRPL3, MRPL30, MRPL32, MRPL33, MRPL34, MRPL35, MRPL36, MRPL37, MRPL38, MRPL39, MRPL4, MRPL40, MRPL41, MRPL42, MRPL43, MRPL44, MRPL45, MRPL46, MRPL47, MRPL48, MRPL49, MRPL50, MRPL51, MRPL52, MRPL53, MRPL54, MRPL55, MRPL57, MRPL58, MRPL9, MRPS10, MRPS11, MRPS12, MRPS14, MRPS15, MRPS16, MRPS17, MRPS18A, MRPS18B, MRPS18C, MRPS2, MRPS21, MRPS22, MRPS23, MRPS24, MRPS25, MRPS26, MRPS27, MRPS28, MRPS30, MRPS31, MRPS33, MRPS34, MRPS35, MRPS5, MRPS6, MRPS7, MRPS9, MRRF, MRS2, MSRA, MSRB2, MSRB3, MTCH1, MTCH2, MTERF1, MTERF2, MTERF3, MTERF4, MTFMT, MTFP1, MTFR1, MTFR1L, MTFR2, MTG1, MTG2, MTHFD1L, MTHFD2, MTHFD2L, MTHFS, MTIF2, MTIF3, MTO1, MTPAP, MTRF1, MTRF1L, MTRFR, MTX1, MTX2, MTX3, MUL1, MUTYH, MYO19, NADK2, NAGS, NARS2, NAXD, NAXE, NBR1, NDUFA1, NDUFA10, NDUFA11, NDUFA12, NDUFA13, NDUFA2, NDUFA3, NDUFA5, NDUFA6, NDUFA7, NDUFA8, NDUFA9, NDUFAB1, NDUFAF1, NDUFAF2, NDUFAF3, NDUFAF4, NDUFAF5, NDUFAF6, NDUFAF7, NDUFAF8, NDUFB1, NDUFB10, NDUFB11, NDUFB2, NDUFB3, NDUFB4, NDUFB5, NDUFB6, NDUFB7, NDUFB8, NDUFB9, NDUFC1, NDUFC2, NDUFS1, NDUFS2, NDUFS3, NDUFS4, NDUFS5, NDUFS6, NDUFS7, NDUFS8, NDUFV1, NDUFV2, NDUFV3, NEU4, NFS1, NFU1, NGRN, NIF3L1, NIPSNAP1, NIPSNAP3A, NIPSNAP3B, NIT1, NIT2, NLN, NLRX1, NME3, NME4, NME6, NMNAT3, NNT, NOA1, NOCT, NRDC, NSUN2, NSUN3, NSUN4, NT5DC2, NT5DC3, NT5M, NTHL1, NUBPL, NUDT13, NUDT19, NUDT2, NUDT5, NUDT6, NUDT8, NUDT9, OAT, OCIAD1, OCIAD2, OGDH, OGDHL, OGG1, OMA1, OPA1, OPA3, OSBPL1A, OSGEPL1, OTC, OXA1L, OXCT1, OXCT2, OXLD1, OXNAD1, OXR1, OXSM, PABPC5, PAICS, PAM16, PANK2, PARK7, PARL, PARS2, PC, PCBD2, PCCA, PCCB, PCK2, PDE12, PDE2A, PDF, PDHA1, PDHA2, PDHB, PDHX, PDK1, PDK2, PDK3, PDK4, PDP1, PDP2, PDPR, PDSS1, PDSS2, PET100, PET117, PEX11B, PGAM5, PGS1, PHB1, PHB2, PHYH, PICK1, PIF1, PINK1, PISD, PITRM1, PLD6, PLGRKT, PLSCR3, PMAIP1, PMPCA, PMPCB, PNKD, PNPLA8, PNPO, PNPT1, POLB, POLDIP2, POLG, POLG2, POLQ, POLRMT, PPA2, PPIF, PPM1K, PPOX, PPTC7, PRDX2, PRDX3, PRDX4, PRDX5, PRDX6, PRELID1, PRELID2, PRELID3A, PRELID3B, PREPL, PRIMPOL, PRKACA, PRODH, PRODH2, PRSS35, PTCD1, PTCD2, PTCD3, PTGES2, PTGR3, PTPMT1, PTRH1, PTRH2, PUS1, PUSL1, PXMP2, PXMP4, PYCR1, PYCR2, PYURF, QDPR, QRSL1, QTRT1, RAB24, RARS2, RBFA, RCC1L, RDH13, RDH14, RECQL4, REXO2, RFK, RHOT1, RHOT2, RIDA, RMDN1, RMDN3, RMND1, RNASEH1, ROMO1, RPIA, RPUSD3, RPUSD4, RSAD1, RTN4IP1, SAMM50, SARDH, SARS2, SCO1, SCP2, SDHA, SDHAF1, SDHAF2, SDHAF3, SDHAF4, SDHB, SDHC, SDHD, SDR39U1, SDSL, SELENOO, SERAC1, SERHL2, SETD9, SFXN1, SFXN2, SFXN3, SFXN4, SFXN5, SHMT2, SIRT3, SIRT4, SIRT5, SLC25A1, SLC25A10, SLC25A11, SLC25A12, SLC25A13, SLC25A14, SLC25A15, SLC25A16, SLC25A18, SLC25A19, SLC25A20, SLC25A21, SLC25A22, SLC25A23, SLC25A24, SLC25A25, SLC25A26, SLC25A27, SLC25A28, SLC25A29, SLC25A3, SLC25A30, SLC25A31, SLC25A32, SLC25A33, SLC25A34, SLC25A35, SLC25A36, SLC25A37, SLC25A38, SLC25A39, SLC25A4, SLC25A40, SLC25A41, SLC25A42, SLC25A43, SLC25A44, SLC25A45, SLC25A46, SLC25A47, SLC25A48, SLC25A5, SLC25A51, SLC25A52, SLC25A53, SLC25A6, SLC30A9, SLC8B1, SLIRP, SMDT1, SMIM20, SMIM8, SNAP29, SND1, SOD1, SPATA19, SPATA20, SPG7, SPHK2, SPHKAP, SPIRE1, SPR, SPRYD4, SPTLC2, SSBP1, STAR, STARD7, STOM, STOML2, STX17, STYXL1, SUCLA2, SUCLG1, SUCLG2, SUGCT, SUOX, SUPV3L1, SURF1, SYNJ2BP, TACO1, TAFAZZIN, TAMM41, TARS2, TCAIM, TDRKH, TEFM, TFAM, TFB1M, TFB2M, THEM4, THEM5, THG1L, THNSL1, TIMCC, TIMM10, TIMM10B, TIMM13, TIMM17A, TIMM17B, TIMM21, TIMM22, TIMM23, TIMM29, TIMM44, TIMM50, TIMM8A, TIMM8B, TIMM9, TIMMDC1, TK2, TMEM11, TMEM126A, TMEM126B, TMEM143, TMEM14C, TMEM177, TMEM186, TMEM205, TMEM65, TMEM70, TMLHE, TOMM20, TOMM20L, TOMM22, TOMM34, TOMM40, TOMM40L, TOMM5, TOMM6, TOMM7, TOMM70, TOP1MT, TOP3A, TRAP1, TRIAP1, TRIT1, TRMT1, TRMT10C, TRMT2B, TRMT5, TRMT61B, TRMU, TRNT1, TRUB2, TSFM, TSPO, TST, TSTD1, TTC19, TUFM, TWNK, TXN2, TXNRD1, TXNRD2, UCP1, UCP2, UCP3, UNG, UQCC1, UQCC2, UQCC3, UQCC4, UQCR10, UQCR11, UQCRB, UQCRC1, UQCRC2, UQCRFS1, UQCRH, UQCRQ, USP30, VARS2, VDAC1, VDAC2, VDAC3, VPS13D, VWA8, WARS2, XPNPEP3, YARS2, YBEY, YME1L1, YRDC

Column: 43587_2023_436_MOESM11_ESM.xlsx-DESeq2_MitoCarta_Genes-GENENAME
Genes (1081): AADAT, AARS2, AASS, ABAT, ABCA9, ABCB10, ABCB6, ABCB7, ABCB8, ABCD1, ABCD2, ABCD3, ABHD10, ABHD11, ACAA1, ACAA2, ACACA, ACACB, ACAD10, ACAD11, ACAD8, ACAD9, ACADL, ACADM, ACADS, ACADSB, ACADVL, ACAT1, ACCS, ACLY, ACO2, ACOD1, ACOT11, ACOT13, ACOT2, ACOT7, ACOT9, ACP6, ACSF2, ACSF3, ACSL1, ACSL6, ACSM1, ACSM2A, ACSM2B, ACSM3, ACSM4, ACSM5, ACSS1, ACSS3, ADCK1, ADCK2, ADCK5, ADCY10, ADHFE1, AFG3L2, AGK, AGMAT, AGPAT4, AGPAT5, AGXT, AGXT2, AHCYL1, AIFM1, AIFM2, AIFM3, AK2, AK3, AK4, AKAP1, AKAP10, AKR1B10, AKR7A2, ALAS1, ALAS2, ALDH18A1, ALDH1B1, ALDH1L1, ALDH1L2, ALDH2, ALDH3A2, ALDH4A1, ALDH5A1, ALDH6A1, ALDH7A1, ALDH9A1, ALKBH1, ALKBH7, AMACR, AMT, ANGEL2, APEX1, APOO, APOOL, ARF5, ARG2, ARL2, ARMC10, ARMCX1, ARMCX2, ARMCX3, ARMCX6, ASPNAT, ATAD1, ATAD3A, ATAD3B, ATP23, ATPAF1, ATPAF2, AUH, AURKAIP1, BAD, BAK1, BAX, BBC3, BCAT2, BCKDHA, BCKDHB, BCKDK, BCL2, BCL2A1, BCL2L1, BCL2L10, BCL2L11, BCL2L13, BCL2L2, BCO2, BCS1L, BDH1, BID, BIK, BLOC1S1, BNIP3, BNIP3L, BOK, BOLA1, BOLA3, BPHL, C15orf61, C1QBP, C2orf69, C5orf63, C6orf136, C8orf82, CA5A, CA5B, CARS2, CASP3, CASP8, CASP9, CAT, CBR3, CBR4, CCDC127, CCDC51, CCDC90B, CDK5RAP1, CEP89, CHCHD1, CHCHD10, CHCHD2, CHCHD3, CHCHD4, CHCHD5, CHCHD6, CHCHD7, CHDH, CHPT1, CISD1, CISD3, CKMT1A, CKMT1B, CKMT2, CLPB, CLPP, CLPX, CLYBL, CMC1, CMC2, CMPK2, COA1, COA3, COA4, COA5, COA6, COA7, COASY, COMT, COMTD1, COQ10A, COQ10B, COQ2, COQ3, COQ4, COQ5, COQ6, COQ7, COQ8A, COQ8B, COQ9, COX10, COX11, COX14, COX15, COX16, COX17, COX18, COX19, COX20, COX4I1, COX4I2, COX5A, COX5B, COX6A1, COX6A2, COX6B1, COX6B2, COX6C, COX7A1, COX7A2, COX7A2L, COX7B, COX7B2, COX7C, COX8A, COX8C, COXFA4, COXFA4L3, CPOX, CPS1, CPT1A, CPT1B, CPT1C, CPT2, CRAT, CRLS1, CROT, CRY1, CRYZ, CS, CYB5B, CYB5R3, CYC1, CYCS, CYP11A1, CYP11B1, CYP11B2, CYP24A1, CYP27A1, CYP27B1, D2HGDH, DAP3, DARS2, DBI, DBT, DCAKD, DCXR, DDX28, DECR1, DGUOK, DHODH, DHRS1, DHRS2, DHRS4, DHRS7B, DHTKD1, DHX30, DIABLO, DLAT, DLD, DLST, DMGDH, DMPK, DNA2, DNAJA3, DNAJC11, DNAJC15, DNAJC19, DNAJC28, DNAJC30, DNAJC4, DNLZ, DNM1L, DTYMK, DUS2, DUT, EARS2, ECH1, ECHDC1, ECHDC2, ECHDC3, ECHS1, ECI1, ECI2, ECSIT, EFHD1, EHHADH, ELAC2, ENDOG, EPHX2, ERAL1, ETFA, ETFB, ETFBKMT, ETFDH, ETFRF1, ETHE1, EXD2, EXOG, FABP1, FAHD1, FAHD2A, FAM162A, FAM185A, FARS2, FASN, FASTK, FASTKD1, FASTKD2, FASTKD3, FASTKD4, FASTKD5, FBXL4, FDPS, FDX1, FDX2, FDXR, FECH, FH, FHIT, FIS1, FKBP10, FKBP8, FLAD1, FMC1, FOXRED1, FPGS, FTH1, FTMT, FUNDC1, FUNDC2, FXN, GADD45GIP1, GATB, GATC, GATM, GCAT, GCDH, GCSH, GDAP1, GFER, GFM1, GFM2, GHITM, GLDC, GLOD4, GLRX2, GLRX5, GLS, GLS2, GLUD1, GLUD2, GLYAT, GLYCTK, GOLPH3, GOT2, GPAM, GPAT2, GPD2, GPT2, GPX4, GRHPR, GRPEL1, GRPEL2, GRSF1, GSR, GSTK1, GSTZ1, GTPBP10, GTPBP3, GTPBP6, GUF1, GUK1, HADH, HADHA, HADHB, HAGH, HAO2, HARS2, HCCS, HDHD3, HDHD5, HEBP1, HEMK1, HIBADH, HIBCH, HIGD1A, HIGD2A, HINT1, HINT2, HINT3, HMGCL, HMGCS2, HOGA1, HPDL, HSCB, HSD17B10, HSD17B4, HSD17B8, HSDL1, HSDL2, HSPA9, HSPD1, HSPE1, HTATIP2, HTRA2, IARS2, IBA57, IDE, IDH2, IDH3A, IDH3B, IDH3G, IDI1, IFI27, IMMP1L, IMMP2L, IMMT, ISCA1, ISCA2, ISCU, ISOC2, IVD, KGD4, KMO, KYAT3, L2HGDH, LACTB, LACTB2, LAP3, LARS2, LDHAL6B, LDHB, LDHD, LETM1, LETM2, LETMD1, LIAS, LIG3, LIPT1, LIPT2, LONP1, LRPPRC, LYPLA1, LYPLAL1, LYRM1, LYRM2, LYRM4, LYRM7, LYRM9, MACROD1, MAIP1, MALSU1, MAOA, MAOB, MARS2, MAVS, MCAT, MCCC1, MCCC2, MCCD1, MCEE, MCL1, MCRIP2, MCU, MCUB, MCUR1, MDH2, ME2, ME3, MECR, METAP1D, METTL15, METTL17, METTL4, METTL5, METTL8, MFF, MFN1, MFN2, MGARP, MGME1, MGST1, MGST3, MICU1, MICU2, MICU3, MIEF1, MIEF2, MIGA1, MIGA2, MIMS1, MIMS2, MIPEP, MISO1, MIX23, MLYCD, MMAA, MMAB, MMADHC, MOCS1, MPC1, MPC1L, MPC2, MPST, MPV17, MPV17L, MPV17L2, MRM1, MRM2, MRM3, MRPL1, MRPL10, MRPL11, MRPL12, MRPL13, MRPL14, MRPL15, MRPL16, MRPL17, MRPL18, MRPL19, MRPL2, MRPL20, MRPL21, MRPL22, MRPL23, MRPL24, MRPL27, MRPL28, MRPL3, MRPL30, MRPL32, MRPL33, MRPL34, MRPL35, MRPL36, MRPL37, MRPL38, MRPL39, MRPL4, MRPL40, MRPL41, MRPL42, MRPL43, MRPL44, MRPL45, MRPL46, MRPL47, MRPL48, MRPL49, MRPL50, MRPL51, MRPL52, MRPL53, MRPL54, MRPL55, MRPL57, MRPL58, MRPL9, MRPS10, MRPS11, MRPS12, MRPS14, MRPS15, MRPS16, MRPS17, MRPS18A, MRPS18B, MRPS18C, MRPS2, MRPS21, MRPS22, MRPS23, MRPS24, MRPS25, MRPS26, MRPS27, MRPS28, MRPS30, MRPS31, MRPS33, MRPS34, MRPS35, MRPS5, MRPS6, MRPS7, MRPS9, MRRF, MRS2, MSRA, MSRB2, MSRB3, MT-ATP6, MT-ATP8, MT-CO1, MT-CO2, MT-CO3, MT-CYB, MT-ND1, MT-ND2, MT-ND3, MT-ND4, MT-ND4L, MT-ND5, MT-ND6, MTCH1, MTCH2, MTERF1, MTERF2, MTERF3, MTERF4, MTFMT, MTFP1, MTFR1, MTFR1L, MTFR2, MTG1, MTG2, MTHFD1L, MTHFD2, MTHFD2L, MTHFS, MTIF2, MTIF3, MTO1, MTPAP, MTRF1, MTRF1L, MTRFR, MTX1, MTX2, MTX3, MUL1, MUTYH, MYO19, NADK2, NAGS, NARS2, NAXD, NAXE, NBR1, NDUFA1, NDUFA10, NDUFA11, NDUFA12, NDUFA13, NDUFA2, NDUFA3, NDUFA5, NDUFA6, NDUFA7, NDUFA8, NDUFA9, NDUFAB1, NDUFAF1, NDUFAF2, NDUFAF3, NDUFAF4, NDUFAF5, NDUFAF6, NDUFAF7, NDUFAF8, NDUFB1, NDUFB10, NDUFB11, NDUFB2, NDUFB3, NDUFB4, NDUFB5, NDUFB6, NDUFB7, NDUFB8, NDUFB9, NDUFC1, NDUFC2, NDUFS1, NDUFS2, NDUFS3, NDUFS4, NDUFS5, NDUFS6, NDUFS7, NDUFS8, NDUFV1, NDUFV2, NDUFV3, NEU4, NFS1, NFU1, NGRN, NIF3L1, NIPSNAP1, NIPSNAP3A, NIPSNAP3B, NIT1, NIT2, NLN, NLRX1, NME3, NME4, NME6, NMNAT3, NNT, NOA1, NOCT, NRDC, NSUN2, NSUN3, NSUN4, NT5DC2, NT5DC3, NT5M, NTHL1, NUBPL, NUDT13, NUDT19, NUDT2, NUDT5, NUDT6, NUDT8, NUDT9, OAT, OCIAD1, OCIAD2, OGDH, OGDHL, OGG1, OMA1, OPA1, OPA3, OSBPL1A, OSGEPL1, OTC, OXA1L, OXCT1, OXCT2, OXLD1, OXNAD1, OXR1, OXSM, PABPC5, PAICS, PAM16, PANK2, PARK7, PARL, PARS2, PC, PCBD2, PCCA, PCCB, PCK2, PDE12, PDE2A, PDF, PDHA1, PDHA2, PDHB, PDHX, PDK1, PDK2, PDK3, PDK4, PDP1, PDP2, PDPR, PDSS1, PDSS2, PET100, PET117, PEX11B, PGAM5, PGS1, PHB1, PHB2, PHYH, PICK1, PIF1, PINK1, PISD, PITRM1, PLD6, PLGRKT, PLSCR3, PMAIP1, PMPCA, PMPCB, PNKD, PNPLA8, PNPO, PNPT1, POLB, POLDIP2, POLG, POLG2, POLQ, POLRMT, PPA2, PPIF, PPM1K, PPOX, PPTC7, PRDX2, PRDX3, PRDX4, PRDX5, PRDX6, PRELID1, PRELID2, PRELID3A, PRELID3B, PREPL, PRIMPOL, PRKACA, PRODH, PRODH2, PRSS35, PTCD1, PTCD2, PTCD3, PTGES2, PTGR3, PTPMT1, PTRH1, PTRH2, PUS1, PUSL1, PXMP2, PXMP4, PYCR1, PYCR2, PYURF, QDPR, QRSL1, QTRT1, RAB24, RARS2, RBFA, RCC1L, RDH13, RDH14, RECQL4, REXO2, RFK, RHOT1, RHOT2, RIDA, RMDN1, RMDN3, RMND1, RNASEH1, ROMO1, RPIA, RPUSD3, RPUSD4, RSAD1, RTN4IP1, SAMM50, SARDH, SARS2, SCO1, SCO2, SCP2, SDHA, SDHAF1, SDHAF2, SDHAF3, SDHAF4, SDHB, SDHC, SDHD, SDR39U1, SDSL, SELENOO, SERAC1, SERHL2, SETD9, SFXN1, SFXN2, SFXN3, SFXN4, SFXN5, SHMT2, SIRT3, SIRT4, SIRT5, SLC25A1, SLC25A10, SLC25A11, SLC25A12, SLC25A13, SLC25A14, SLC25A15, SLC25A16, SLC25A18, SLC25A19, SLC25A20, SLC25A21, SLC25A22, SLC25A23, SLC25A24, SLC25A25, SLC25A26, SLC25A27, SLC25A28, SLC25A29, SLC25A3, SLC25A30, SLC25A31, SLC25A32, SLC25A33, SLC25A34, SLC25A35, SLC25A36, SLC25A37, SLC25A38, SLC25A39, SLC25A4, SLC25A40, SLC25A41, SLC25A42, SLC25A43, SLC25A44, SLC25A45, SLC25A46, SLC25A47, SLC25A48, SLC25A5, SLC25A51, SLC25A52, SLC25A53, SLC25A6, SLC30A9, SLC8B1, SLIRP, SMDT1, SMIM20, SMIM8, SNAP29, SND1, SOD1, SOD2, SPATA19, SPATA20, SPG7, SPHK2, SPHKAP, SPIRE1, SPR, SPRYD4, SPTLC2, SSBP1, STAR, STARD7, STOM, STOML2, STX17, STYXL1, SUCLA2, SUCLG1, SUCLG2, SUGCT, SUOX, SUPV3L1, SURF1, SYNJ2BP, TACO1, TAMM41, TARS2, TCAIM, TDRKH, TEFM, TFAM, TFB1M, TFB2M, THEM4, THEM5, THG1L, THNSL1, TIMCC, TIMM10, TIMM10B, TIMM13, TIMM17A, TIMM17B, TIMM21, TIMM22, TIMM23, TIMM29, TIMM44, TIMM50, TIMM8A, TIMM8B, TIMM9, TIMMDC1, TK2, TMEM11, TMEM126A, TMEM126B, TMEM143, TMEM14C, TMEM177, TMEM186, TMEM205, TMEM65, TMEM70, TMLHE, TOMM20, TOMM20L, TOMM22, TOMM34, TOMM40, TOMM40L, TOMM5, TOMM6, TOMM7, TOMM70, TOP1MT, TOP3A, TRAP1, TRIAP1, TRIT1, TRMT1, TRMT10C, TRMT2B, TRMT5, TRMT61B, TRMU, TRNT1, TRUB2, TSFM, TSPO, TST, TSTD1, TSTD3P, TTC19, TUFM, TWNK, TXN2, TXNRD1, TXNRD2, UCP1, UCP2, UCP3, UNG, UQCC1, UQCC2, UQCC3, UQCC4, UQCR10, UQCR11, UQCRB, UQCRC1, UQCRC2, UQCRFS1, UQCRH, UQCRQ, USP30, VARS2, VDAC1, VDAC2, VDAC3, VPS13D, VWA8, WARS2, XPNPEP3, YARS2, YBEY, YME1L1, YRDC

Column: 43587_2023_Article_436.pdf-1-Unnamed_13
Genes (6): AREG, ATF3, CD69, DUSP5, JUN, LIF

Column: 43587_2023_Article_436.pdf-2-SLC25A13
Genes (16): CCDC90B, HINT2, ITPR2, LETM1, LETM2, MAIP1, MCU, MCUB, MCUR1, MICU1, MICU2, PACS2, SLC8B1, SMDT1, TCHP, TMEM65

Column: 43587_2023_Article_436.pdf-30-Human_GTEx_Whole_Blood
Genes (9): ATF3, CCL4, CD69, DUSP2, DUSP5, EGR2, LIF, NR4A1, RHOB

Column: 43587_2023_Article_436.pdf-30-Macrophage_RNA-Seq
Genes (7): CCL5, IL6, IL7R, INHBA, IRF7, RGS1, TIMP1

Column: 43587_2023_Article_436.pdf-30-Unnamed_1
Genes (8): CSF3, IL7R, ITGB8, LIF, RGS16, RNF144B, SELE, SERPINE1

Column: 43587_2023_436_MOESM19_ESM.xlsx-Extended_Data_Figure_9e-Unnamed_0
Genes (20): AXL, BST2, CCL5, CCRL2, CD69, CXCL10, EIF2AK2, IL6, IL7R, INHBA, IRF7, MSR1, PDPN, RGS1, RNF144B, RTP4, SERPINE1, SLC7A2, TIMP1, TNFSF15

Column: 43587_2023_436_MOESM19_ESM.xlsx-Extended_Data_Figure_9e-EGR2
Genes (20): ADM, BST2, CSF3, GPR183, IL1A, IL7R, ITGB8, LIF, MSR1, OSMR, PLAUR, PTGIR, RGS1, RGS16, RNF144B, SELE, SEMA4D, SERPINE1, TLR3, TNFSF9
